Paper: PMC5539301 (part 2 of 5)
Source: Rummagene, which extracts columns of genes from supplementary tables. Genes are given as human symbols even where the study used another organism, and not in the table's order.

Column: 41598_2017_7481_MOESM3_ESM.xlsx-breast-MIN_gene_1
Caption: at Stage 3 of the MALANI algorithm (Fig. 1c) were used as input (Fig. **2**)  Supplementary Dataset 2
Genes (406): A1BG, A4GALT, ABCB1, ABCB6, ACAP2, ACO2, ACP4, ADAD2, ADAMTSL5, ADGRB1, ADSS2, ADTRP, AFF1, AFF4, AHDC1, AHNAK, AKAP8L, ALPL, AMBRA1, AMZ1, ANHX, ANKRD24, ANO7, AP1AR, APIP, APMAP, ARCN1, ARID1A, ARID2, ARL4D, ARPC5L, ASGR1, ASNSD1, ATAD3B, ATG2A, ATG4D, ATM, ATXN2L, AUH, AVPI1, B4GALT1, BARD1, BICC1, BIRC7, BMP2, BPIFA3, BTBD3, BTNL9, C1D, C1orf56, C21orf58, C2CD2, CACNA1S, CACUL1, CAD, CAMKK1, CARD11, CARNS1, CASP2, CCDC178, CCDC57, CCDC88B, CCP110, CD5L, CDH15, CDHR2, CDK9, CEACAM4, CEP170, CEP170B, CHADL, CHAF1A, CHM, CHRM4, CINP, CLPS, COPS4, COX10, COX7A2L, CRYGD, CSGALNACT2, CSNK1G1, CST4, CTBS, CTU2, CUTC, CYB5R1, CYP3A7-CYP3A51P, CYTH1, DAB2IP, DCAF12, DCLRE1A, DDX51, DESI2, DIPK1B, DIRAS1, DISP3, DMRT2, DMRTA2, DNM2, DOCK9, DPEP1, DSTYK, DTNB, DTX3, DUX1, EIF2AK2, ELK1, EMC6, ENAH, ENTPD6, EPS8L3, ERLN, ERN2, ESS2, EXOSC3, FAAP24, FAIM2, FAM131B, FAM153A, FAM161A, FANCD2, FBXO27, FBXO45, FBXW8, FCHO1, FGF3, FIP1L1, FLCN, FOXO6, FSCN2, FSD1, FUT5, FXN, GAL3ST4, GAREM1, GARIN4, GATAD2A, GBGT1, GEMIN5, GGA1, GJB3, GNB3, GNL3L, GOLGA3, GPBP1L1, GPC2, GPR68, GRHL2, GRPR, GSTT4, GTF2H5, GTPBP2, H1-10, HCFC1, HCN2, HMCES, HNRNPU, HOXC12, HS2ST1, HS3ST5, IGF1, ILRUN, INMT, IREB2, IRF2BP2, ITGA7, KBTBD3, KCNA10, KCNH3, KCNH4, KCNN1, KCNQ4, KIFC1, KMT2D, KRT75, L3MBTL4, LAGE3, LAMP2, LARP4B, LCOR, LENG1, LENG9, LHX5, LINGO1, LMBRD1, LMNTD1, LMTK2, LRFN1, LRFN4, LRRC14, LRRC37A2, LRRC52, LYSET, MAPK8IP1, MATN1, MBTPS1, MDM2, MED13, MED17, MEF2D, MESP2, MGA, MIB1, MIOX, MIS12, MKKS, MLLT1, MPV17L, MTCL2, MTSS2, MUC8, MYH6, NAA15, NAGPA, NBPF20, NEK7, NF2, NFYA, NKX1-1, NMB, NSRP1, NTN3, NUDT17, OBP2A, OR12D2, OSBPL7, OSGIN2, OTUD4, OTUD7A, P4HA1, PAQR7, PARP10, PATL1, PAX7, PCDH9, PCDHB12, PCSK4, PDAP1, PDCD6IP, PDE7A, PDIA4, PDPK1, PGAM5, PHF20L1, PIN1, PITHD1, PITX1, PKD2L1, PKN2, PLCB3, PLEKHA1, PLEKHN1, PLPPR3, PLXNA2, POFUT1, POLH, POLR2A, POM121, PPP1R37, PRB1, PRDM2, PREP, PRIM2, PROSER3, PRPSAP2, PSEN1, PSMC3IP, PTMS, PTPRS, PYGO2, RAB29, RAB6A, RAD51, RAX2, RC3H1, RDM1, REL, RELB, RERE, RNF207, RNF31, ROR1, RPA3, RRBP1, RSRC1, RTBDN, RUNDC3A, S1PR1, SACK1C, SAE1, SAFB, SAP30, SART1, SDF4, SENP1, SERINC1, SERINC2, SFPQ, SGPL1, SH3BP1, SHB, SIKE1, SLC19A1, SLC25A40, SLC36A1, SLC38A9, SLC7A1, SLF2, SLURP1, SMARCB1, SMC1A, SMG7, SMIM13, SNCAIP, SNRNP70, SNRPB, SORT1, SP2, SP3, SPATA2, SPATA21, SPATA2L, SPEG, SPN, SRC, SSC5D, SSTR3, STRADB, STYX, SYP, SYPL2, TAB3, TAC3, TAF5L, TAF9B, TALDO1, TBL3, TCAP, TCEAL9, TCF3, TCL1B, TCOF1, TECTB, TGS1, THRB, TICRR, TINAGL1, TIPRL, TLCD3A, TMCC2, TMEM134, TMEM17, TMEM35A, TNFRSF4, TNRC18, TNRC6C, TPSD1, TRAPPC10, TRAPPC14, TRAPPC9, TRIM15, TRIM65, TRMU, TRPV4, TSG101, TTC31, TTLL3, TUBA4B, TUBGCP3, TXLNA, U2AF2, UBE2H, UBE2W, UBXN8, UHRF2, UTP14C, VEGFA, VENTX, VHL, VPS72, VRTN, VTI1B, WDR90, WFIKKN1, WNT11, WSB2, ZACN, ZBED3, ZBED4, ZBTB7A, ZC3H3, ZC3H4, ZNF107, ZNF121, ZNF414, ZNF444, ZNF490, ZNF552, ZNF554, ZNF681, ZNF696, ZNF770, ZNF777, ZNF865, ZXDB

Column: 41598_2017_7481_MOESM3_ESM.xlsx-breast-MIN_gene_2
Caption: at Stage 3 of the MALANI algorithm (Fig. 1c) were used as input (Fig. **2**)  Supplementary Dataset 2
Genes (34): A1BG, ANGPTL1, CASP2, CCDC178, CST4, CYP3A43, CYP3A7-CYP3A51P, ECH1, ECT2, ERLN, F10, FBXW8, GPX4, HOXB9, LINGO1, MT1HL1, OR2F1, PATL1, PITX1, POLH, PROSER3, RDM1, RHNO1, SCARA5, SPC24, SPMIP6, SRCAP, TM4SF5, TMEM171, TMEM220, TRIM15, UQCRC1, ZKSCAN5, ZNF680

Column: 41598_2017_7481_MOESM5_ESM.xlsx-Ovarian_Cancers-TCGA_ovarian_poor_prognostic_signature_gene_set_PMID_21720365
Caption: whether our networks capture reported mutations from genome-wide studies in ovarian37, breast38, 39, and pancreatic**4**  Supplementary Dataset 4
Genes (98): ACTR5, ACVR2A, ADA, AKT2, ANKRD46, ANXA4, APC, ATP1A3, B4GALT5, BLCAP, CALB1, CAMK2G, CASC3, CCNF, CDH16, CEMP1, CLK2, CLTCL1, CTNNBL1, CWC25, DBF4B, DCP2, DHX34, DHX35, DLGAP4, DMPK, DMWD, EFNA1, ELMO2, EML2, ERBB2, FBXL18, GAGE1, GEMIN7, GMEB2, GRB7, GRWD1, GTF2F2, HHLA2, HIF3A, HIGD1B, HSPBAP1, IRF2BP1, ITPKC, KCNG1, KPNA3, KRT13, KRT4, LRRC31, LTBP1, MAPT, MARK4, MED25, MGRN1, MRPS31, MTRF1, MUC4, NEK3, NLK, NUFIP1, OR3A1, PABPC1, PAK4, PDP1, PGAP3, PHF20, PLXNA1, PSMC4, PTPN1, RAB4B, RGS19, RNF44, RPL23, SAMD4B, SASH1, SH3TC2, SLC25A30, SMG5, SPAG5, STK4, STRN4, SUPT5H, TBP, TCF15, TGIF2, TNFSF11, TRIM13, TTC31, USH1C, UTP6, WIPF2, XRCC4, YTHDC2, ZFP36, ZHX3, ZNF331, ZNF574, ZNF611

Column: 41598_2017_7481_MOESM5_ESM.xlsx-Ovarian_Cancers-TCGA_ovarian_good_prognostic_signature_gene_set_PMID_21720365
Caption: whether our networks capture reported mutations from genome-wide studies in ovarian37, breast38, 39, and pancreatic**4**  Supplementary Dataset 4
Genes (79): AADAC, ACOT13, ADA2, ALDH5A1, ARL6IP5, BCL7C, BMPR2, BSCL2, BTN2A2, BTN3A1, CD27, CDC50B, CLEC11A, COMMD4, CREB3, CSRP1, CUL4B, CUTA, CXCL13, CXCL9, DAP, DMC1, DNAJC4, EDNRB, ETV4, FAH, FAM8A1, FJX1, FLOT1, GAD1, GALNT6, GEMIN8, GJB1, GMPR, GSTZ1, H2AC17, H2AC4, H2BC17, H3C6, H4C8, HIRIP3, HLA-DMB, HLA-DOA, HLA-DOB, HLCS, HSPA1L, HYAL2, ICOS, ID4, IL2, LEF1, MAST4, MATN2, MBNL3, MTHFS, NAB1, NDUFC2, NOTCH4, PCK2, PHKG2, PHLDA3, PIGP, PNPLA4, RBP1, RTN3, SHMT2, SLC1A4, SLC7A11, SPRY2, STK16, TCP11, TMX4, TRIM27, UBD, WARS1, WWOX, ZFR, ZNF184, ZNF76

Column: 41598_2017_7481_MOESM5_ESM.xlsx-Ovarian_Cancers-Amplified_in_HGS_Ovarian_Cancers_PMID_21720365
Caption: whether our networks capture reported mutations from genome-wide studies in ovarian37, breast38, 39, and pancreatic**4**  Supplementary Dataset 4
Genes (62): ABCF2, AHCTF1, AKT1, ALG8, ANKRD17, AURKAIP1, BCL2L1, BYSL, CCNE1, CD47, DCP1B, DEPTOR, DNM1L, ERAL1, ERBB2, ERBB3, FRS2, GON4L, GPS1, GTPBP4, HPN, ID4, IKBKB, IRF2BP2, KEAP1, KRAS, LRP6, MCL1, MECOM, METTL17, MTA3, MTMR3, MTX2, MYC, MYCL, NCBP2, PAF1, PAX8, POLR3A, PPP1CB, PRSS2, RIOK3, RTN4IP1, SC5D, SCAF11, SKP2, SOX17, TACC3, TAF4B, TERT, TPD52L2, TRAPPC3, TRAPPC8, USE1, VPS33B, WDR75, XPR1, YJU2B, ZMYND8, ZNF431, ZNF7, ZNF706

Column: 41598_2017_7481_MOESM5_ESM.xlsx-Ovarian_Cancers-Deleted_in_HGS_Ovarian_Cancers_PMID_21720365
Caption: whether our networks capture reported mutations from genome-wide studies in ovarian37, breast38, 39, and pancreatic**4**  Supplementary Dataset 4
Genes (47): ANKRD11, APBA3, ARL8B, CDKN2A, CREBBP, DNTTIP2, EDC4, EDF1, EGLN2, EI24, EIF2AK1, ERICH1, FAM120B, FBXO42, GPBP1, LRP1B, MAP2K3, MAP2K4, MIER2, MSH3, NF1, NUMB, NUP98, PPP2R2A, PPP2R2D, PREP, PRIM2, PTEN, PWP1, RAB3GAP2, RB1, RTF1, SAP18, SEC24B, SHANK3, SLU7, STK25, TXNL4A, UBE2G2, UBE2M, UBE3A, USP25, USP48, UTP15, WWOX, YTHDC2, ZNG1A

Column: 41598_2017_7481_MOESM5_ESM.xlsx-Ovarian_Cancers-Mutated_in_HGS_Ovarian_Cancers_PMID_21720365
Caption: whether our networks capture reported mutations from genome-wide studies in ovarian37, breast38, 39, and pancreatic**4**  Supplementary Dataset 4
Genes (10): BRCA1, BRCA2, CDK12, CSMD3, FAT3, GABRA6, GLI2, NF1, RB1, TP53

Column: 41598_2017_7481_MOESM5_ESM.xlsx-Ovarian_Cancers-Frame_shift_deletions_in_HGS_Ovarian_Cancers_PMID_21720365
Caption: whether our networks capture reported mutations from genome-wide studies in ovarian37, breast38, 39, and pancreatic**4**  Supplementary Dataset 4
Genes (376): ACKR1, ACTN3, ADCYAP1R1, ADH6, ADRB2, AGAP3, AGFG2, AHNAK2, ALOX12, ANKRD24, ANKRD7, APOB, APTX, AQP12B, ARAP1, ARFGAP2, ARHGAP18, ARHGAP20, ARHGAP36, ARMCX2, ASIC2, ASPRV1, ASTE1, ASTN1, ASTN2, ATL1, ATP10B, ATRX, AVPR1B, AVPR2, BCAT2, BCDIN3D, BCORL1, BLOC1S3, BMERB1, BPTF, BRCA1, BRCA2, BRWD3, BTN2A1, C1orf146, C2CD2, C6orf132, C8orf76, CA1, CABIN1, CACNA1S, CACNA2D2, CASP5, CBLC, CCDC87, CCDC88A, CCNT1, CD163L1, CDC27, CDC5L, CDH26, CDK12, CEACAM18, CETN1, CHDH, CIC, CLN6, CNGA1, CNKSR1, CNTNAP1, COG5, COL17A1, COL24A1, COL6A6, COL9A1, COPB2, COX10, CPS1, CPT1B, CREBBP, CRLF1, CSMD1, CTBP2, CTSF, CTSL, CUBN, CYC1, CYP11B2, DAD1, DCAF4L2, DCHS1, DDHD1, DDO, DDX54, DEPDC5, DIP2C, DIPK1C, DNAAF4, DNAH10, DNAH5, DNAJC11, DOCK11, DRG2, DSE, DSEL, DST, DUS2, ECEL1, EFEMP1, EGFR, EHD1, EIF3E, EIF4ENIF1, EPDR1, EPHB3, ETFDH, EXOC2, FAAP100, FAM234A, FBXL5, FCHSD2, FITM1, FOXJ2, FRMD4A, FRMPD1, FURIN, FUT7, FZD7, G2E3, GART, GDF3, GFPT2, GGCX, GLB1, GLDC, GNPAT, GPR179, GPR20, GPRASP1, GPS2, GRIA2, GSTCD, H6PD, HAUS8, HEPHL1, HKDC1, HLA-A, HLA-DRB1, HNF1B, HPGDS, HRNR, HROB, HSP90AA1, IFFO1, IFNA8, IGHMBP2, IL17RD, IL21R, INSC, IRS1, ITM2A, JCAD, JOSD1, KBTBD7, KCMF1, KCNA5, KCNA6, KCNIP3, KCNJ1, KCNJ11, KCNMA1, KIF26B, KIR2DL4, KNTC1, KPNA3, KRT6C, KRT77, KRT82, KRT85, LAMA4, LATS1, LCOR, LGR6, LILRB3, LPAR3, LRRIQ1, LTN1, MAD2L2, MADD, MAP3K15, MAP3K7CL, MARF1, MCF2L2, MGAT5, MIS18BP1, MLX, MMP19, MOGAT1, MRPL4, MRTFA, MSH2, MTHFD1L, MYO7B, N4BP2L2, NAA35, NAGLU, NANS, NAV1, NBEA, NCOR2, NDC80, NEXMIF, NF1, NLRC5, NR1H3, NR4A2, NSD2, NTMT1, OR2B11, OR52N5, OR6X1, OR8I2, OTOF, P3H1, PABPC3, PAH, PALLD, PAPPA2, PCDHGB4, PDAP1, PDZD2, PDZRN3, PHACTR4, PHKA2, PIK3R2, PKD1L1, PKHD1L1, PLA2G15, PLA2G4E, PLD2, PLOD3, PNISR, PNP, POTEE, POU2F1, PRAMEF18, PRKCQ, PRKDC, PROM2, PRPF31, PRR11, PSAT1, PSME1, PTEN, PTPRC, PTPRT, PTPRZ1, PURG, QSOX2, RANBP1, RB1, RBM12B, RBM43, RCE1, REST, RFTN1, RHBDF2, RHBG, RIC3, RNF157, RNF213, RPA1, RRN3, RTL6, RXFP4, SALL4, SANBR, SAP130, SCAF11, SCN5A, SDHA, SDSL, SEC16B, SEC63, SELP, SGSM2, SHROOM3, SLC12A6, SLC13A1, SLC17A7, SLC1A2, SLC22A12, SLC30A1, SLC35F5, SLC39A6, SLC8A1, SNED1, SNRK, SNX19, SORBS2, SPECC1, SPIN3, SPINK5, SPTAN1, SRPRA, SSTR1, STARD6, STK10, STKLD1, SUSD2, TACC3, TAF1B, TBX3, TDP1, TECPR2, TENM2, TENM4, TGM3, TIPRL, TJP1, TKTL1, TMEM259, TMOD2, TOP1MT, TP53, TRA2B, TRIM27, TRIM59, TRIM65, TRIM71, TRIT1, TRPM3, TSC1, TTC29, TTC3, TTK, TTLL7, TWSG1, TXNDC15, UBA1, UBC, UBE2K, UBE2O, UBE4A, UBL4B, UBN2, ULK4, USF3, USO1, USP22, USP46, UTP3, VPS13A, VSIG2, WDR81, WIZ, WNT16, XIRP2, YIPF2, YLPM1, ZBBX, ZBTB18, ZDBF2, ZDHHC12, ZFAND2A, ZFP64, ZFP69, ZFPM1, ZFPM2, ZFYVE26, ZMYND12, ZNF264, ZNF415, ZNF518B, ZNF527, ZNF554, ZNF681, ZNF708, ZNF791, ZRANB1

Column: 41598_2017_7481_MOESM5_ESM.xlsx-Ovarian_Cancers-Frame_shift_insertions_in_HGS_Ovarian_Cancers_PMID_21720365
Caption: whether our networks capture reported mutations from genome-wide studies in ovarian37, breast38, 39, and pancreatic**4**  Supplementary Dataset 4
Genes (144): ABR, ACP6, ACY1, ADAM8, ADAMTSL2, ADGRG5, AHNAK2, AKAP10, ALDH2, ANGPT1, ANK2, ANXA2, AOC2, AQP3, ARID1B, ASXL3, ATG9B, ATP10A, ATP8A2, BAAT, BEND7, BFAR, BPIFB4, BRCA1, BRD2, C1QL4, CDK12, CELA1, CEP164, CHD5, CHRNA2, COL7A1, COL9A2, COLEC12, COMP, CPAMD8, CPNE1, CSKMT, CSPP1, DGKK, DLC1, DOK2, DPEP3, EPM2AIP1, EVPL, FADS2, FAM120B, FANCA, FHIP2B, FOXO3, GADD45B, GALNT15, GLIS2, GRHL2, H3-3B, HASPIN, ILF3, JAKMIP3, KCNA6, KCNH8, KDM5B, KDM5C, KLHL29, KRT27, LEMD3, LPCAT1, LRIT2, MAPRE3, MAST3, MCM3AP, MGA, MGRN1, MINK1, MMP28, MUC16, MUC6, MYBPC2, MYH13, MYOF, MYOM3, NARF, NEB, NEFH, NEUROD1, NF1, NR4A2, NRXN2, NUP42, OR11G2, OR2T3, OVGP1, PCOLCE, PGAP1, PHAF1, PIGO, PNPLA5, POSTN, PPP5C, PRRG3, PSD, PSG9, PSORS1C1, PSTPIP1, RAB11FIP1, RBM20, RPA1, RPN1, RPTOR, SAMD11, SAMD9L, SF3B4, SIGLEC9, SLC18A1, SLFN13, SMTN, SPG7, SRRM2, SRRM4, STKLD1, STX5, SYNE1, SYNE2, SYT5, SZRD1, TACC3, TDG, THBS2, TNPO2, TNS4, TOB1, TP53, TRAF1, TRPV2, TTC16, UNC5C, USP35, VILL, VRTN, VWF, WDR33, WNT16, ZBTB4, ZFTRAF1, ZNF573

Column: 41598_2017_7481_MOESM5_ESM.xlsx-Ovarian_Cancers-In_frame_deletions_in_HGS_Ovarian_Cancers_PMID_21720365
Caption: whether our networks capture reported mutations from genome-wide studies in ovarian37, breast38, 39, and pancreatic**4**  Supplementary Dataset 4
Genes (137): ABCF1, ACP3, ADAMTS18, ADAMTS20, AKNAD1, ALMS1, ANP32D, AOC2, AP3S1, ARHGAP17, ASH1L, ASTL, BZW2, C19orf44, C9orf72, CACNA1A, CAMK2B, CCDC136, CCDC40, CCDC9, CDH7, CDK12, CHST15, COL4A4, COL6A6, COL9A2, CPZ, CT47B1, CYP21A2, DAAM1, DAAM2, DAD1, DDX60L, DHX29, DLG5, DNAH1, ELMO3, EVC2, FAM167B, FAM47A, FAT4, FBLN1, FOXN4, GABBR2, GCNT2, GET3, GIGYF2, GPR37L1, GPR50, HERC1, IGSF9, INTS1, ITPKB, IWS1, JUP, KAT6B, KRTAP5-5, L3MBTL3, LAIR1, LIAS, LLGL2, LZTS2, MAGEE2, MAOA, MAP3K9, MCM5, METTL8, MFAP3L, MMP19, MPRIP, MRTFB, MSN, MTMR3, MUC16, MUC5B, MYO3B, MYO9B, NADK2, NBPF1, NPAS4, NUMA1, OR52N2, PARD3, PCCB, PCDHB15, PCDHGC3, PDE4DIP, PDE6B, PDE6C, PDZRN4, PFAS, PHRF1, PIGG, PILRB, PPL, PRKDC, PRPF39, PRSS16, RANBP6, RB1CC1, RCOR2, RPF2, RPS6, RYR3, SFPQ, SLC12A9, SLC35G2, SLC37A3, SLC45A3, SLC6A17, SLURP1, SP100, SPATA31H1, SPDYE4, SPEG, SPRR1B, SPTB, SYNGAP1, TAFA3, TBP, TEF, TET3, TIPARP, TP53, TP53BP1, TPD52, TRIOBP, TRPM4, TTN, UNC79, USP36, USP44, UTP25, WSCD1, YIPF5, YOD1, ZMYM6

Column: 41598_2017_7481_MOESM5_ESM.xlsx-Ovarian_Cancers-In_frame_insertions_in_HGS_Ovarian_Cancers_PMID_21720365
Caption: whether our networks capture reported mutations from genome-wide studies in ovarian37, breast38, 39, and pancreatic**4**  Supplementary Dataset 4
Genes (33): ACADVL, ADCY7, AKAP9, ARHGEF15, B3GNT7, BAIAP2L2, CFAP74, DDX25, DOC2B, DSPP, EXTL3, FERD3L, HAVCR1, INHBA, LARP1, LIN9, LMTK1, MED15, NCOA3, NHERF4, OTOF, PCARE, PPM1E, PRDM2, PRICKLE4, RASA3, RERE, SLC5A10, SUMF2, TBC1D17, TMEM37, TP53, TSPYL1

Column: 41598_2017_7481_MOESM5_ESM.xlsx-Ovarian_Cancers-Nonsense_mutations_in_HGS_Ovarian_Cancers_PMID_21720365
Caption: whether our networks capture reported mutations from genome-wide studies in ovarian37, breast38, 39, and pancreatic**4**  Supplementary Dataset 4
Genes (713): A2ML1, AAMP, AASDH, ABCA1, ABCA13, ABCB1, ABCC10, ABCC11, ABCF2, ACBD4, ACOT11, ACOT12, ACSL1, ACTL6B, ACTL8, ADCY3, ADD2, ADGRF4, ADGRF5, ADGRV1, ADH5, AFDN, AGPS, AHCYL2, AKAP9, ALG2, ALG9, ALX1, ANGEL1, ANKRD30B, ANKRD36, ANKS1A, ANO2, AOC2, AP1M1, AP3B2, APC, APEH, APEX1, ARAP3, ARF5, ARFGAP2, ARHGAP35, ARHGEF37, ARID1A, ARID4B, ARMS2, ART5, ASAP1, ASNS, ATM, ATP13A1, ATP2B2, ATP6AP1, B3GNT5, B9D2, BACH1, BACH2, BAG1, BARHL2, BBS9, BCAN, BCOR, BEND2, BEST2, BIRC6, BLVRA, BRAF, BRCA1, BRCA2, BRWD3, BSN, C10orf90, C11orf52, C17orf75, C6orf47, C7, CACNA1A, CACNA1D, CACNA2D3, CACNG3, CACNG6, CAGE1, CALCR, CAPN11, CASK, CASS4, CBLL1, CCDC178, CCDC180, CCDC39, CCDC7, CD163L1, CDH17, CDH23, CDHR3, CDK12, CEACAM18, CEACAM7, CENPF, CEP162, CEP72, CEP97, CERS3, CFAP251, CHD8, CHD9, CHKB, CHML, CHRNA1, CHRNA6, CHST10, CHST15, CLDN18, CLTCL1, CMYA5, CNGA1, CNGB1, CNKSR1, CNTNAP1, CNTNAP5, COL12A1, COL14A1, COL4A6, COL6A3, COQ5, CORO2B, COX6B1, CPA5, CPT1A, CPXCR1, CPXM1, CR2, CRB2, CREBBP, CRTAC1, CRTAM, CRTC2, CSF2RA, CSF2RB, CSMD1, CSMD3, CTNNA3, CTSC, CXCL8, CYLC1, CYP2B6, CYP2R1, CYP8B1, DAB2IP, DAXX, DCAF12L1, DCC, DCTN1, DDIAS, DEFB118, DENND1C, DEPDC5, DHRS7, DHX15, DHX8, DLX6, DMD, DNAAF4, DNAH11, DNAH3, DNAH5, DNAJC6, DNTTIP1, DNTTIP2, DOCK1, DOCK3, DOCK8, DPF1, DPP6, DPYD, DSC2, DSCAM, DSN1, DST, DUOX1, DYNC1H1, DYNC1I1, DZIP1, ECM2, EDC4, EEF2K, EFCAB6, EHD2, EIF2AK3, ENPP3, ENTPD1, ENTPD3, EOMES, EP300, EPS8L3, EPX, ERC1, ERC2, ERCC6, ERICH6, ERN2, ERO1A, EVX2, F7, F8, FAM111B, FAM117B, FAM124B, FAM171A1, FAM171B, FAM204A, FAM47B, FANCD2, FANCM, FAT3, FBLN2, FBLN5, FBXO40, FBXW7, FEZ2, FGD4, FHL5, FHOD1, FOCAD, FOXC2, FOXP2, FRAS1, FSIP1, FYB1, GAA, GABBR1, GAL3ST4, GANAB, GARIN3, GAS6, GBP1, GBP3, GCA, GCFC2, GGA3, GIGYF2, GLG1, GMPS, GNA11, GNA14, GNAS, GNPDA2, GNPTAB, GOLGB1, GON4L, GPR142, GPX6, GRIN2A, GSX1, GTF2B, H2AC20, HABP2, HAS2, HDAC11, HEATR5B, HEATR6, HECTD4, HEPACAM2, HERC1, HFE, HGF, HIPK1, HIVEP3, HMCN1, HMG20A, HMGCS2, HNF1B, HS1BP3, HTATSF1, HUWE1, ICAM2, IL1RAPL1, IL20RA, IL21R, INMT, INPP5D, INSYN2A, INTS6L, IQGAP2, IQGAP3, IQUB, IRF2, IRS4, ITGA4, ITIH5, IVNS1ABP, JAK3, JAKMIP2, JARID2, JCAD, KAT6B, KCNG1, KCNJ15, KCNQ3, KIF2B, KIF3B, KIT, KLHL15, KLHL24, KLHL31, KLHL9, KLK7, KLRC2, KMT2A, KRIT1, KRT23, KRT4, KRT78, KRTAP10-9, KRTAP19-4, L1CAM, LAMA1, LAMA4, LAMB3, LCOR, LCT, LILRA6, LILRB4, LIMS1, LNPEP, LRFN5, LRP1, LRRC1, LRRC30, LRRIQ1, LRRK2, MAGED1, MAGEF1, MAP2K4, MAP3K19, MAP7D3, MARCKSL1, MATN2, MBNL1, MCHR2, MCMDC2, MDN1, MEIG1, MEST, MGAT4C, MGAT5, MICALL1, MIF4GD, MKS1, MLH1, MLXIP, MMP16, MMRN1, MOG, MPP2, MPPE1, MRPL42, MS4A8, MSH4, MSH6, MT4, MTRR, MTTP, MUC16, MUC17, MUC3B, MUC4, MUC7, MUS81, MVD, MYH13, MYH9, MYLK, MYO1A, MYOM3, MYOZ1, NAA15, NADK2, NARF, NCAPD3, NCAPH2, NCOR2, NETO1, NEUROD1, NEUROD4, NEXN, NF1, NFATC2IP, NFS1, NIPBL, NLGN3, NLRC4, NMD3, NMU, NOD2, NOP16, NOP56, NOS2, NPHS1, NPPB, NR6A1, NSUN6, NTNG1, NTRK3, NUP155, NUP210, NUTM1, NXPH2, OBSCN, OC90, OGA, OGT, OPN4, OR10W1, OR10X1, OR11H12, OR3A2, OR4C16, OR4N4, OR52E2, OR52N5, OR5A1, OS9, PAGE2, PAH, PALB2, PAMR1, PARS2, PASK, PCDHA7, PCDHB10, PCDHGA5, PCLO, PCNT, PDE6A, PELI1, PELO, PER1, PEX2, PFKFB3, PGBD5, PHF20L1, PIEZO2, PIGB, PIKFYVE, PKD1L1, PKHD1L1, PKP4, PLCXD3, PLEKHG1, PLEKHG4B, PLEKHM3, PLXNA4, POGK, POLR2I, POTED, POTEF, POU2F3, PPARD, PPEF2, PPP2CA, PREP, PRKCQ, PRKDC, PROX2, PRP4K, PRPF19, PRR4, PRSS27, PRSS36, PSMC3, PTCH2, PTGDS, PTGFR, PTK2, PTPRF, PTPRK, PTPRS, PTPRZ1, PUS10, RAB36, RAD51, RALY, RASAL2, RB1, RB1CC1, RBM22, RBM33, RBMS1, RDH13, REG4, RELCH, RFC1, RFTN1, RFXAP, RGL3, RGS22, RIPOR1, RMI1, RNF114, RORB, ROS1, RP1L1, RPL15, RPL32, RPP40, RPS6KC1, RRAS, RS1, RSRC2, SACK1D, SACS, SALL2, SAMD9L, SCAMP3, SCD5, SCEL, SCN10A, SCN1A, SCN3A, SCN8A, SCUBE1, SEC63, SELENON, SEMA4C, SENP7, SENP8, SETD2, SF3A1, SGSM1, SH3BP5, SH3GL1, SHARPIN, SHC4, SIGLEC11, SIGLECL1, SKIC3, SLC10A2, SLC12A7, SLC16A14, SLC25A51, SLC2A13, SLC35F4, SLC4A4, SLC50A1, SLC5A1, SLC5A9, SLC66A2, SLC6A2, SLCO1A2, SLCO2B1, SLFN13, SLIT3, SLITRK3, SLK, SMAD7, SMARCA1, SMG6, SMTNL1, SMU1, SMURF1, SNAP47, SNPH, SNTG1, SORL1, SP100, SP110, SP4, SPAG1, SPANXN4, SPIN4, SPOCK3, SPOP, SPR, SPTBN1, SPTBN2, SPTBN5, SRRM1, SRSF11, STAG2, STIP1, STK32C, STUM, STX16, STX5, STXBP5L, SUPT5H, SURF1, SYCP2, SYNE1, SYNGAP1, TANC1, TARBP1, TAS2R1, TASOR, TBC1D1, TCF4, TDRD7, TDRD9, TEFM, TEP1, TEX26, TFDP1, TG, THEM5, THSD7A, TICRR, TLCD5, TLE4, TLR5, TMEM132D, TMEM63A, TMPO, TMPRSS11B, TNIP3, TNRC18, TNS3, TOM1, TOPORS, TP53, TPR, TRDN, TRIM13, TRIM16, TRIM23, TRIM5, TRIP13, TSPAN9, TSPYL1, TTBK2, TTC17, TTC21B, TTC33, TTK, TTN, TXNRD2, UBR4, UGGT2, UGT1A7, UGT1A8, UGT2A2, ULK4, UNC79, USH2A, USO1, USP28, USP29, USP45, UTP14A, UTP20, VAV3, VGLL4, VNN1, VPS33A, VSTM2A, VWA7, WDR4, WDR45, WDR93, WFIKKN2, WHAMM, WNK3, WWC2, XAGE5, XRN2, YES1, YTHDC1, YWHAE, ZAN, ZBTB10, ZBTB11, ZBTB21, ZBTB22, ZBTB3, ZBTB46, ZC3H11D, ZC3H7B, ZC3HAV1, ZDHHC12, ZDHHC23, ZFAND1, ZFHX3, ZFHX4, ZFYVE1, ZHX1, ZIM2, ZKSCAN7, ZMIZ1, ZMIZ2, ZMYM3, ZNF121, ZNF135, ZNF16, ZNF232, ZNF236, ZNF432, ZNF473, ZNF560, ZNF564, ZNF568, ZNF597, ZNF614, ZNF630, ZNF649, ZNF668, ZNF706, ZNF721, ZNF761, ZNF79, ZNF831, ZRANB2, ZSWIM2

Column: 41598_2017_7481_MOESM5_ESM.xlsx-Ovarian_Cancers-Nonstop_mutations_in_HGS_Ovarian_Cancers_PMID_21720365
Caption: whether our networks capture reported mutations from genome-wide studies in ovarian37, breast38, 39, and pancreatic**4**  Supplementary Dataset 4
Genes (14): ASIC4, CLTCL1, CROT, FAM24A, H1-2, HNRNPH3, MAST2, MOS, NDUFV3, OR5AK2, PRF1, PSPH, TBC1D32, UTP14A

Column: 41598_2017_7481_MOESM5_ESM.xlsx-Ovarian_Cancers-Splicing_mutations_in_HGS_Ovarian_Cancers_PMID_21720365
Caption: whether our networks capture reported mutations from genome-wide studies in ovarian37, breast38, 39, and pancreatic**4**  Supplementary Dataset 4
Genes (392): ABCA12, ABCB11, ABCF3, ABO, ACAD9, ACO1, ACOX1, ACTR1B, ACVR1B, ADAM2, ADAMTS16, ADGRB3, ADGRE3, ADK, AKAP12, ALDH1L1, AMPH, ANGPT1, ANKHD1-EIF4EBP3, ANKS1A, APBB2, ARHGAP21, ARHGEF9, ARID3C, ARIH1, ARL8A, ARMC6, ASCC3, ASPM, ATG2B, ATP11C, ATP2A3, ATRNL1, AZI2, BICDL1, BLTP1, BNIP2, BOLL, BPIFB6, BRCA1, C2, C5, C6orf89, CA14, CACNA1B, CACNA1D, CACNA1F, CARD14, CCDC158, CCDC180, CCDC93, CDC27, CDK1, CDK11B, CDK5RAP1, CEACAM20, CELSR3, CENPP, CEP57L1, CHD1L, CHD2, CKAP5, CLCNKB, CLIC2, CLIP1, CMAS, COA1, COIL, COL16A1, COL23A1, COL5A3, COL6A3, CPVL, CREB3L1, CSF3, CSK, CSMD2, CST3, CTNNB1, CUL2, CXCL13, CYP3A43, DACH2, DAGLB, DDB1, DEFB110, DENND1A, DENND1B, DENND4B, DEPTOR, DHODH, DHX30, DHX32, DHX34, DHX9, DIP2B, DIS3L, DLC1, DLEC1, DLX2, DNAH1, DOCK1, DOCK2, DOCK6, DPP10, DPYD, DPYSL5, DRP2, DSC3, DSP, DYNC1H1, ECHS1, EDC3, EFCAB6, EIF1AX, ELAPOR2, EML2, ENOX2, ENPP3, ENTPD1, EPAS1, EPG5, EPHA10, EPHX1, EPS15L1, ERBIN, ERCC6, ERI3, ERLEC1, EXOC5, EZH1, FAAH2, FAM234B, FAP, FAXDC2, FBF1, FBLN2, FBXL20, FLT3, FMN1, FMR1, GABRA1, GABRA2, GALNT1, GCM1, GDAP2, GFRA1, GLB1L3, GMPR2, GPR156, GRID1, GRIN2D, GRIPAP1, GSAP, GSR, GSTM5, GTF3C1, HDAC11, HDAC3, HECW1, HHIP, HJURP, HMBS, HMGB1, HTT, HUWE1, IFT122, IGSF22, IL25, ISL2, ITGA2B, ITPR1, ITPR3, JAK2, JMJD1C, JPH4, KAT2A, KCNT2, KHNYN, KIF1B, KIF26B, KIF3C, KPNB1, KRT6C, KRT71, KSR1, LAMA2, LAMP2, LAMP3, LANCL2, LARP1, LENG1, LHCGR, LILRB5, LRIG2, LRP2, LRRC49, LRWD1, LVRN, LZTR1, MADD, MAP3K5, MAPKAPK5, MARF1, MCCC2, MDC1, MED23, MEGF10, MFSD11, MFSD2A, MIB1, MKNK1, MLIP, MORC1, MORC4, MROH6, MSH5, MSR1, MTTP, MUC16, MYF5, MYH11, MYH4, MYH7B, MYL6, MYO19, MYO7B, NACA, NCAM2, NCAPD3, NEB, NEK8, NF1, NFKBIZ, NID2, NKAIN1, NLRC3, NLRP11, NLRP3, NLRP8, NOM1, NPR2, NR1H4, NUDT7, NWD1, OPN5, OSR2, PACS1, PARP12, PAX8, PDE2A, PDE4DIP, PDE6B, PDE6H, PEAR1, PECAM1, PEX5L, PFDN5, PFKFB4, PHACTR3, PHAF1, PHEX, PHF20L1, PHF6, PIK3R1, PIP5K1C, PKHD1, PLA2G4D, PLA2R1, PLAC8, PLEKHA5, POGLUT1, POLN, POMC, PPIL3, PPL, PPP2R5B, PQBP1, PREP, PREPL, PRKD2, PRKG1, PRUNE2, PRXL2C, PSG4, PTER, PTGIS, PTMA, PTPRD, PTPRG, PXDNL, PXK, PYCR3, RALGDS, RB1, RBM3, RELN, RIDA, RIF1, RIMBP2, RIPK3, RLF, RPA2, RPGRIP1, RTN4, RUBCN, RXRA, SCLY, SCN1A, SCN2A, SEC14L1, SEZ6L, SFXN3, SIGLEC1, SIKE1, SKIC2, SKP2, SLC16A9, SLC25A29, SLC26A7, SLC44A5, SLIT1, SMARCB1, SMU1, SNX25, SNX4, SORCS3, SPTLC1, SRPK3, STAB2, STK38, STXBP3, SULT1E1, SUPT16H, SYCP2, SYT10, TAMM41, TBC1D14, TBX10, TCOF1, TERF1, THAP4, THBS2, THBS4, TJAP1, TJP3, TLE2, TLN2, TM2D1, TMEM130, TMEM87A, TMPRSS3, TNXB, TP53, TRAF3IP3, TRAPPC8, TRIP4, TRMT13, TUSC3, U2SURP, UBA2, UBE2Q2, UBR5, UBXN11, UFM1, UGDH, UGT2B10, UGT2B7, UIMC1, UNK, USH2A, UTP14A, VAV3, VPS13D, VPS41, VPS9D1, WAC, WARS1, WDR17, WDR27, WDR7, WIF1, WIPF2, XRRA1, ZCCHC8, ZFAND6, ZNF12, ZNF140, ZNF185, ZNF492, ZSCAN31, ZW10

Column: 41598_2017_7481_MOESM5_ESM.xlsx-Breast_Cancers-Amplified_in_Breast_Cancers_PMID_23000897
Caption: whether our networks capture reported mutations from genome-wide studies in ovarian37, breast38, 39, and pancreatic**4**  Supplementary Dataset 4
Genes (32): ABL1, ABL2, AKT1, AKT2, AKT3, ALK, BRAF, CDK4, CDK6, DDR1, DDR2, EGFR, ERBB2, ERBB3, ERBB4, FGFR2, FGFR3, FGFR4, JAK1, JAK2, JAK3, KIT, LTK, MET, MST1R, PDGFRA, PDGFRB, PIK3CA, PIK3R1, PIK3R3, ROS1, TYK2

Column: 41598_2017_7481_MOESM5_ESM.xlsx-Breast_Cancers-Methylated_and_show_low_expression_within_the_hyper-methylated_breast_tumors_PMID_23000897
Caption: whether our networks capture reported mutations from genome-wide studies in ovarian37, breast38, 39, and pancreatic**4**  Supplementary Dataset 4
Genes (485): A2M, ACADVL, ACTA1, ACTG2, ACVR1, ADAM12, ADAMTS5, AGTR1, AIF1, AK5, ALDH1A3, ALDH2, ALKBH3, ANPEP, APOBEC3C, APOC2, AQP3, AQP5, ARHGAP22, ARHGAP9, ARHGEF4, ARL11, ART5, ASCL2, ASS1, ATP10A, B3GNT3, B3GNT5, BANK1, BCL11A, BMP8A, BNC2, BTG3, C1S, C3, CABCOCO1, CACNA1C, CALD1, CALML3, CARD9, CAVIN3, CBR1, CCDC3, CCDC8, CCDC88B, CCDC89, CCL22, CCL23, CCND2, CCNJL, CD37, CD40, CD6, CD8B, CDC14B, CDH11, CDH22, CDO1, CFAP300, CHI3L1, CHI3L2, CHL1, CHODL, CHRDL2, CHRNA3, CHRNB1, CHST3, CHST6, CHST8, CIMIP1, CITED4, CLDN1, CLDN11, CLDN19, CLEC2B, CLIC5, CLIC6, CLIP4, CLXN, CNN1, CNN3, COG6, COL14A1, COL17A1, COL18A1, COL1A1, COL1A2, COL23A1, COL5A1, COL6A2, COL9A3, COTL1, CPXM1, CRIM1, CST6, CST7, CTSK, CUL4B, CX3CL1, CXCL1, CXCL12, CXCL5, CYB5R2, CYP7B1, CYRIA, CYSTM1, DCC, DDR2, DGKI, DHRS12, DIO2, DIRAS3, DISC1, DKK1, DLL1, DMD, DNAI3, DNM3, DOCK8, DOK5, DPYSL3, DRC1, DRC2, DSC3, DSE, DYNC1I1, DYRK3, DZIP1, ECRG4, EDN3, EFEMP1, EFEMP2, EGFR, EIF5A2, ELMO1, EMB, ENTHD1, ENTPD3, EOMES, EPHB1, EVC2, FABP3, FADS2, FAM124B, FAM131B, FAM89A, FAP, FARP1, FBLIM1, FBLN2, FBLN5, FCGBP, FES, FGF10, FGF2, FLRT2, FMOD, FNDC4, FOLR1, FOXF2, FOXO1, FST, FSTL1, FUT7, FUT9, FZD10, FZD9, GAB3, GALM, GALNT12, GALNT5, GAS7, GDF10, GGN, GJA1, GJB5, GLI1, GLRX, GLT8D2, GMFG, GNA14, GNG11, GOLM1, GPM6B, GPR62, GPX7, GRIA3, GRP, GSPT2, GSTP1, GYPC, HAAO, HAND2, HCLS1, HGF, HLA-DPB1, HOXA2, HOXA4, HOXA5, HOXA9, HSD17B2, HSPB2, HTRA1, HYDIN, ICAM2, ID4, IFNGR2, IGF1, IL17B, IL1RAP, IL2RB, IL32, IRAK3, ITM2A, JAM2, JPH2, KCNA2, KCNE5, KCNJ2, KCNK13, KCNK17, KCNK5, KCNN4, KCTD1, KCTD12, KIF17, KLHL34, KLHL5, KLK10, KLK5, KLK7, KLK8, KRT15, KRT16, KRT17, KRT6A, KRT7, LAMB1, LAMB3, LAMC1, LCN12, LCN2, LGALS3, LHFPL6, LIMS2, LIPG, LOXL4, LPP, LPXN, LTF, LY75, MACROH2A2, MAGEE2, MAL, MAMDC2, MAML2, MAP3K14, MDFI, MED4, MET, MFAP4, MGAT3, MIA, MICU2, MICU3, MMP7, MOB3B, MRGPRF, MRPS21, MSRB3, MTMR2, MYL9, NAA16, NAP1L3, NDN, NDP, NEFH, NEFM, NEK6, NFYC, NINJ2, NLGN4X, NPFFR2, NPY5R, NRN1, NSG1, NTRK2, NTRK3, NXN, OLFML2B, OSBPL3, OSR1, OXGR1, OXT, P3H2, PAK5, PAM, PAQR8, PARP8, PBX4, PCDH7, PCED1B, PCSK5, PDGFRA, PDLIM4, PDPN, PELI2, PHACTR2, PHYHD1, PHYHIP, PID1, PIK3CD, PIK3R1, PKDREJ, PKIA, PLAC8, PLAGL1, PLD1, PLEKHF1, PLEKHG5, PLPP7, PLS3, PLSCR4, PLXDC2, PNMA3, POGLUT2, POMC, PON3, PPM1M, PPP1R14A, PPP1R14C, PPP1R1B, PPP2R2B, PRKCQ, PRKD1, PRNP, PRSS27, PSTPIP1, PTGDR, PTGDS, PTGIS, PTH2R, PTPRM, PXDC1, RAB20, RAB31, RAB33A, RAB38, RAB3IL1, RAC2, RARB, RARRES1, RASIP1, RASL10A, RASSF2, RBP5, RCSD1, RECK, RELB, RGN, RGS14, RIC3, RIMS3, RPS6KA2, RRAD, RSPO1, RSPO3, RTN1, RUNX1, RUNX1T1, RUNX2, RUNX3, RYR1, S100A1, S100A2, S100A4, SCARA3, SCGB3A1, SCMH1, SCN2B, SCN4B, SCN5A, SCNN1A, SCPEP1, SDHAF3, SERPINE2, SERPING1, SESN3, SFRP1, SFRP2, SGCD, SKAP2, SLC25A20, SLC34A2, SLC40A1, SLC46A2, SLC46A3, SLC49A3, SLC5A1, SLFN12, SLIT2, SMO, SNAI2, SOD3, SOSTDC1, SOX7, SPARC, SPARCL1, SPART, SPATA18, SPATA6, SPNS3, SPON1, SSPN, ST8SIA1, STAC2, STARD13, STAT4, STAT5A, STK24, STK33, STMN2, SYT11, SYT6, SYT8, TAGLN, TBX5, TCF7, TEKT3, TENT5B, TES, TEX29, TFPI, TFPI2, TGFBR2, TGFBR3, THBS3, TIMP1, TINAGL1, TIPE2, TLE4, TLL1, TMEM130, TMEM35A, TMEM71, TMEM92, TNC, TNFRSF10C, TNFRSF11B, TNFSF12, TOX2, TP63, TPM1, TPM2, TPST1, TRIM17, TRIM29, TRMT9B, TRO, TRPV4, TSPYL5, TTC23, UBE2E3, UBLCP1, UNC13D, VCAN, VIPR2, VNN2, VSNL1, VWA1, WASF3, WIF1, WIPF1, WNT10A, WNT2, WNT5B, YBX3, YPEL4, ZBTB18, ZEB2, ZMYND12, ZNF132, ZNF185, ZNF502, ZNF532

Column: 41598_2017_7481_MOESM5_ESM.xlsx-Breast_Cancers-Significantly_mutated_genes_only_in_subgroups_PMID_23000897
Caption: whether our networks capture reported mutations from genome-wide studies in ovarian37, breast38, 39, and pancreatic**4**  Supplementary Dataset 4
Genes (20): AKAP3, ATN1, ATP2B2, DGKG, FAM47C, FOXA1, H1-2, KCNB2, MED23, MICA, MYB, OR2G3, OR2L2, PIWIL1, PNPLA3, SRPRA, TLR4, TPRX1, TRIM6-TRIM34, WNT7A

Column: 41598_2017_7481_MOESM5_ESM.xlsx-Breast_Cancers-Significantly_mutated_genes_in_full_cohorts_PMID_23000897
Caption: whether our networks capture reported mutations from genome-wide studies in ovarian37, breast38, 39, and pancreatic**4**  Supplementary Dataset 4
Genes (33): AFF2, AKT1, CBFB, CCND3, CDH1, CDKN1B, CLEC19A, CTCF, DCAF4L2, GATA3, GPR32, GPS2, KMT2C, MAP2K4, MAP3K1, NCOR1, NF1, OR6A2, PIK3CA, PIK3R1, PTEN, PTPN22, PTPRD, RB1, RPGR, RUNX1, RYR2, SF3B1, TBL1XR1, TBX3, TP53, USH2A, ZFP36L1

Column: 41598_2017_7481_MOESM5_ESM.xlsx-Breast_Cancers-Deleterious_germline_variants_PMID_23000897
Caption: whether our networks capture reported mutations from genome-wide studies in ovarian37, breast38, 39, and pancreatic**4**  Supplementary Dataset 4
Genes (9): ATM, BRCA1, BRCA2, BRIP1, CHEK2, NBN, PTEN, RAD51C, TP53
